Source: Rummagene, which extracts columns of genes from supplementary tables. Genes are given as human symbols even where the study used another organism, and not in the table's order.

Genes (20): DOCK11, KCNH8, ZNF676, MGARP, IFI44, DAPK1, ANGPTL7, TIMP2, RGS7, ARNT2, PRKD3, PEX2, CSGALNACT1, CEP85L, SEPTIN3, DHCR24, CCND2, SPON1, CDKN2A, MPPED2
Column: fendo-08-00055.nxml--Gene_symbol
Caption: significantly and functionally relevant genes differentially expressed between these groups is shown in Table **6**  Twenty most significantly over- or underexpressed genes in invasive versus non-invasive corticotrophinoma groupsp-ValueIFI44CCND2ZNF676ANGPTL7KCNH8MGARPDHCR24PRKD3CEP85LSPON1SEPT3MPPED2CSGALNACT1DAPK1DOCK11RGS7PEX2TIMP2ARNT2CDKN2A

Genes (40): RAB15, KCNB1, TMEM179, FER, SNCB, BRD9, BRCC3, MEF2A, MICU3, CRLS1, NTAQ1, ZFYVE16, GGCT, SMC6, SLC39A8, CDKN2A, KIF6, PIP4P2, VSIG1, BBS10, IRAK4, MIOS, ZDHHC11, KIF3C, TGS1, RUNDC3A, RBAK, PIGZ, TLCD1, TAFA5, BEX3, PDK2, CELF6, AGBL4, ADAM28, ASPH, PRKACB, GPNMB, TMEM63A, MTRF1
Column: fendo-08-00055.nxml--Gene_symbol_1

Genes (41): KIAA0930, NISCH, N4BP2L1, CCDC88A, TIMP2, GABBR1, JAKMIP1, GPRASP1, SYT7, CLIP4, STARD10, CAMK1, PHOSPHO2-KLHL23, BAIAP3, ECE2, FAM171B, SLC4A3, CNNM1, MAGEE1, FAXC, CCDC136, PRPF19, KLHL23, NAP1L5, CERCAM, JPH3, TMEM54, RIMBP2, GPRASP2, KIF5A, CRAT, AKAP12, RXRA, EIF4E3, DGKH, RAPGEF4, ARNT2, SCAMP5, NAP1L3, FHL1, FAIM2
Column: fendo-08-00055.nxml--Gene_symbol_2

Genes (40): LONRF2, MPPED2, TCF7L2, KCND3, KCNIP2, NAALAD2, ELAVL3, ATCAY, DIRAS1, DKK3, DOCK11, PTPRJ, SLC1A2, GNAO1, C14orf132, VAT1L, DACH2, ADD2, SEPTIN3, TUBB4A, FXYD5, CALY, FGD5, SCN1B, ELMOD1, CAV1, DAPK1, MYCN, CSGALNACT1, RGS7, CD200, CAMKV, SEZ6L, GHSR, DTX1, TAGLN3, PPP1R17, SULT4A1, RYR2, C11orf87
Column: fendo-08-00055.nxml--Gene_symbol_3

Genes (163): DACH2, BRD9, PIP4P2, KIF6, CLIP4, SLC4A3, CCND2, SCN1B, INPP5J, FCHO2, FAM13A, GPRASP2, MGARP, TIMP2, PAQR8, STK35, ANGPTL7, BAIAP3, SCAMP5, AKAP12, TCF7L2, ZNF680, ZFYVE16, CALY, NISCH, MIOS, BDH2, N4BP2L1, RXRA, RUNDC3A, FAM171B, ECE2, FER, FGD5, KIAA0040, RBAK, KCND3, MAGEE1, DIRAS1, PRPF19, CA13, AGBL4, KCNH8, DAPK1, ABRACL, SYT7, PON2, LONRF2, PEX2, CAMK1, ZNF208, MICU3, MYCN, NAP1L3, NAP1L5, CD200, STK3, DTX1, PDLIM1, EIF4E3, RIMBP2, SLC25A13, KIAA0930, MPPED2, MTRF1, CELF6, TMEM63A, TAFA5, NTAQ1, FAIM2, KIF3C, SLC39A8, IRAK4, CCL28, TMEM54, CYP39A1, SELENOP, RGS7, CAV1, SLC16A9, CDKN1B, SLC7A2, TLCD1, CCDC136, SNCB, TAGLN3, PRKD3, JPH3, ADD2, CEP85L, RAPGEF4, ADAM28, SULT4A1, NUPR1, SEPTIN3, TUBB4A, ATCAY, STARD10, BEX3, CCDC88A, ASPH, KCNB1, CERCAM, DOCK11, DKK3, KIF5A, GPNMB, SMC6, TMEM179, BRCC3, VSIG1, CAMKV, DHCR24, CALML4, DGKH, SEZ6L, PHOSPHO2-KLHL23, AP1G2, SLC43A1, ARNT2, SLC1A2, VAT1L, ZNF676, CA10, CDKN2A, GABBR1, ZDHHC11, CSGALNACT1, SLC28A3, CRAT, C14orf132, BBS10, MEF2A, GNAO1, PIGZ, ALDH1A1, GGCT, IFI44, PTPRJ, FAS, KLHL23, GHSR, CRLS1, PPP1R17, RAB15, RYR2, FAXC, ELAVL3, CNNM1, PDK2, NIN, FXYD5, CARD16, SCML1, JAKMIP1, TGS1, NAALAD2, FHL1, GPRASP1, PRKACB, ELMOD1, KCNIP2, C11orf87
Column: Table_2.XLSX-Supp_Table_2-Supplemental_Table_2_Genes_differentially_expressed_in_invasive_versus_non-invasive_corticotrophinomas
Caption: Click here for additional data file

Paper: PMC5360720
